Source: Rummagene, which extracts columns of genes from supplementary tables. Genes are given as human symbols even where the study used another organism, and not in the table's order.

Genes (5): CSNK2A1, ESR1, ESR2, PIM1, PTP4A3
Column: mmc1.docx-0-Common_name

Paper: PMC12593595
